Paper: PMC11085772
Source: Rummagene, which extracts columns of genes from supplementary tables. Genes are given as human symbols even where the study used another organism, and not in the table's order.

Column: molecules-29-01927.nxml-Table_1-Gene_Symbol
Genes (26): ALAD, ANXA5, ATR, BAX, BCL2, CCL2, CDK2, CREBBP, CYP1A1, DPEP1, G6PD, HSP90AA1, ICAM1, IL10, IL6, JAK2, MAPK1, MAPK10, MAPK14, MAPK8, NOS2, NQO1, PRKCA, S100A9, SELE, TNF

Column: molecules-29-01927.nxml-Table_2-Gene
Genes (7): CAT, CCL2, HAVCR1, IL10, IL6, MAPK1, SOD3
